Paper: PMC12536596
Source: Rummagene, which extracts columns of genes from supplementary tables. Genes are given as human symbols even where the study used another organism, and not in the table's order.

Column: mmc2.xlsx-ST7-Supplementary_Table_7_Associations_of_plasma_proteins_with_BMD_T-scores_at_various_sites; mmc2.xlsx-ST8-Supplementary_Table_8_Associations_of_plasma_proteins_with_bone_loss; mmc2.xlsx-ST8-Unnamed_7
Genes (132): ADA2, ADAM12, ADAMTS13, ADAMTS8, ADIPOQ, AGR2, APOA2, AREG, BAMBI, BST2, C1QA, C7, CBLN4, CCL7, CCN5, CD14, CD27, CD300LG, CD302, CD74, CDHR5, CGA, CHGA, CHI3L1, CKAP4, CKB, CLEC3B, CNTN3, COL4A1, COL9A1, CSF1, CTSB, CTSL, CTSZ, CXCL12, CXCL9, DMP1, DSG2, EDA2R, EGFR, ENO3, EPHA2, ESM1, FAP, FGFBP2, FGL1, FSHB, GAST, GDF15, GHR, GIPC2, GSN, HAVCR1, HLA-E, HPGDS, HSD11B1, IFI30, IGDCC4, IGFBP1, IGFBP2, IGFBP3, IL15, IL2RA, IL32, IL33R, IL4R, IL6, ITGA2, ITGAV, ITIH3, KLK7, KLKB1, KRT19, LAYN, LCAT, LDLR, LILRB4, LRG1, LRRN1, LTBP2, MANSC1, MSTN, NCR3LG1, NECTIN2, NEFL, OCLN, OSCAR, OXT, PAPPA, PGF, PLA2G10, PLA2G15, PLAUR, POMC, PRG2, PSG1, PTPRZ1, RBFOX3, REG1A, RET, SELENOP, SERPINA11, SERPINA3, SFRP4, SHBG, SIGLEC1, SLAMF8, SMPD1, SOST, SPON1, SPON2, SPP1, SRPX, TIMP4, TNC, TNF, TNFRSF1B, TNFRSF4, TNFRSF6B, TNFRSF8, TNFRSF9, TNFSF11, TNFSF13B, TOP1, TTR, VCAM1, VCAN, VSIG2, VSIG4, WFDC2, WFIKKN1, ZBTB17

Column: mmc2.xlsx-ST13-Supplementary_Table_13_Predicted_causal_effects_of_osteoporosis-associated_proteins_levels_on_osteoporosis_risk_using_six_Mendelian_Randomization_methods
Genes (16): ADA2, APOA2, CD74, CKAP4, CKB, CTSB, DMP1, HLA-E, IGFBP2, PTPRZ1, SHBG, SOST, TNFRSF1B, TNFRSF8, TNFRSF9, TNFSF11

Column: mmc2.xlsx-ST15-Supplementary_Table_15_The_module_membership_between_proteins_and_overall_module_expression
Genes (85): ADA2, ADAM12, ADIPOQ, APOA2, AREG, BAMBI, BST2, CCL7, CCN5, CD14, CD27, CD300LG, CD302, CD74, CGA, CHGA, CHI3L1, CKAP4, CKB, CSF1, CTSB, CTSL, CTSZ, CXCL9, DMP1, DSG2, EDA2R, EPHA2, ESM1, FSHB, GDF15, GHR, GIPC2, HAVCR1, HLA-E, HSD11B1, IFI30, IGFBP1, IGFBP2, IL2RA, IL4R, IL6, ITIH3, KRT19, LAYN, LDLR, LILRB4, LTBP2, MANSC1, NCR3LG1, NECTIN2, NEFL, OCLN, OSCAR, OXT, PGF, PLA2G15, PLAUR, PRG2, PTPRZ1, RBFOX3, REG1A, RET, SHBG, SIGLEC1, SLAMF8, SOST, SPON1, SPON2, SPP1, SRPX, TIMP4, TNF, TNFRSF1B, TNFRSF4, TNFRSF6B, TNFRSF8, TNFRSF9, TNFSF13B, VCAM1, VCAN, VSIG2, VSIG4, WFDC2, ZBTB17
